Paper: PMC9896715
Source: Rummagene, which extracts columns of genes from supplementary tables. Genes are given as human symbols even where the study used another organism, and not in the table's order.

Column: 12885_2022_Article_10444.nxml--Gene
Caption: Across these 4 drugs, the BORR ranges from 1–**2**  Per-patient results for target genes of Sorafenib, Lenvatinib, Cabozantinib, and Ramucirumab. ([43–46])VEGFR2/KDRVEGFR1/FLT1VEGFR3/FLT4FLT3PDGFRAPDGFRBFGFR1FGFR2FGFR3FGFR4KITRETAXLMETBRAFRAF1
Genes (13): AXL, BRAF, FGFR1, FGFR2, FGFR3, FGFR4, FLT3, KIT, MET, PDGFRA, PDGFRB, RAF1, RET
